Paper: PMC5859950
Source: Rummagene, which extracts columns of genes from supplementary tables. Genes are given as human symbols even where the study used another organism, and not in the table's order.

Column: v1.xml-Table_3-Layer
Genes (7): F2 F3 F5 C5 C4A C3 C2
